Paper: PMC2222243
Gene lists read by software from the paper's tables and supplementary files (Rummagene). Names were converted to human gene symbols, whatever the organism studied; row order is not kept.

Column: 1471-2350-8-70.nxml--Gene_Symbol
Caption: exons, their intron boundaries, and ~1.5 kb of the 5' flanking region. We identified 94**2**  Summary of polymorphisms discovered in candidate osteoporosis genesBGLAPCALCRIL6STLGALS3PPARGPTHSP7TGFBIARBMP7AHSGBMP2BMP4BMP6CBFBCTSKDLX5IBSPIL1RNLGALS1MSX1MSX2PTHLHPTHR1RUNX1SPP1TWIST1FGF2FOSFOSBCSKPTGER4FGF23FOSL2ITGAVRELRELARELBSOX5SOX6SOX9IL3IL4IL13NFKB1VEGFIL10NPY2RCATCEBPBCYP17A1CYP19A1GPX1ITGA1MITFPLXNA2PTGS2SEMA7ADKK1CASRCCR1CLCN7CTNNB1DBIDMP1IL15JDP2MEPENFATC1OMDPPARAPPP3CAPTK2BTCF4TRAF6VEGFCWIF1WNT9AATP6V0D2ZNF675Total
Genes (81): AHSG, AR, ATP6V0D2, BGLAP, BMP2, BMP4, BMP6, BMP7, CALCR, CASR, CAT, CBFB, CCR1, CEBPB, CLCN7, CSK, CTNNB1, CTSK, CYP17A1, CYP19A1, DBI, DKK1, DLX5, DMP1, FGF2, FGF23, FOS, FOSB, FOSL2, GPX1, IBSP, IL10, IL13, IL15, IL1RN, IL3, IL4, IL6ST, ITGA1, ITGAV, JDP2, LGALS1, LGALS3, MEPE, MITF, MSX1, MSX2, NFATC1, NFKB1, NFKB2, NPY2R, OMD, PLXNA2, PPARA, PPARG, PPP3CA, PTGER4, PTGS2, PTH, PTH1R, PTHLH, PTK2B, REL, RELA, RELB, RUNX1, SEMA7A, SOX5, SOX6, SOX9, SP7, SPP1, TCF4, TGFBI, TRAF6, TWIST1, VEGFA, VEGFC, WIF1, WNT9A, ZNF675

Column: 1471-2350-8-70.nxml--Gene
Genes (80): AHSG, AR, ATP6V0D2, BGLAP, BMP2, BMP4, BMP6, BMP7, CALCR, CASR, CAT, CBFB, CCR1, CEBPB, CLCN7, CSK, CTNNB1, CTSK, CYP17A1, CYP19A1, DBI, DKK1, DLX5, DMP1, FGF2, FGF23, FOS, FOSB, FOSL2, GPX1, IBSP, IL10, IL13, IL15, IL1RN, IL3, IL4, IL6ST, ITGA1, ITGAV, JDP2, LGALS1, LGALS3, MEPE, MITF, MSX1, MSX2, NFATC1, NFKB1, NPY2R, OMD, PLXNA2, PPARA, PPARG, PPP3CA, PTGER4, PTGS2, PTH, PTH1R, PTHLH, PTK2B, REL, RELA, RELB, RUNX1, SEMA7A, SOX5, SOX6, SOX9, SP7, SPP1, TCF4, TGFBI, TRAF6, TWIST1, VEGFA, VEGFC, WIF1, WNT9A, ZNF675
